Source: Rummagene, which extracts columns of genes from supplementary tables. Genes are given as human symbols even where the study used another organism, and not in the table's order.

Genes (14): ASXL1 CBL DNMT3A EZH2 IDH2 KRAS NRAS PTPN11 RUNX1 SETBP1 SF3B1 SRSF2 TET2 TP53
Column: CTS-17-e13711-s001.docx-4-TABLE_S5_Gene_mutation_in_three_cohorts
Caption: two cycles (range 1–10). The characteristics of the two groups are described in Tables **S2–S4**  Appendix S1  Click here for additional data file

Paper: PMC10777606
